Gene lists read by software from the paper's tables and supplementary files (Rummagene). Names were converted to human gene symbols, whatever the organism studied; row order is not kept.

Genes (6): CBL, FKBP5, HK2, RORA, RPS7, SIAH2
Column: v1.xml-Table_1-Primer_Name

Paper: PMC13703707
